Source: Rummagene, which extracts columns of genes from supplementary tables. Genes are given as human symbols even where the study used another organism, and not in the table's order.

Genes (764): CD209, HLA-DRB1, IL5, AKT3, CD207, CD4, POLR2A, IL17F, HMGB1, CD3G, PLCB1, IFI16, S1PR1, TNFRSF11A, HDAC4, NFKBIZ, IL1B, CCR6, ABL1, EGR1, CCL18, IL27, ALAS1, FCGR1A, PTGER1, GNLY, CCL15, CXCL1, CCL8, IL12A, NEFL, RELB, HLA-DMA, POU2F2, CD47, LILRB1, CD34, RIPK1, IL23A, GRB2, LCP2, PTGFR, NFATC2, CD276, JAK1, TBK1, IL21, TLR8, IL13, IFITM1, ZAP70, TGFB3, ZNF205, TGFBR2, NFE2L2, LTB, CD247, ICAM3, HLA-DOB, IL10, SLAMF6, CTNNB1, IRAK2, CD244, ANP32B, IFNL3, PTK2, IL11RA, PTGS1, IL3, CEACAM1, NCR1, CCL23, TBP, ZEB1, HDAC3, SMAD5, NFKBIA, GZMH, KIR3DL2, STAT5B, CCR5, CD58, PRF1, BAD, TP53, IL12B, MAX, PRG2, SKI, TICAM1, CD36, MAPK3, OAS1, GPR183, MKNK1, CDC42, MARCO, CD44, CIITA, APP, CCL7, PDGFB, PMCH, CD274, C4BPA, UBE2L3, MME, LTA, SH2D1A, MS4A2, CD19, C1R, C5, ROCK2, CD1E, MYL2, IRF3, IRF1, CCL20, TPSAB1, IL2RB, NFATC3, GBP1, TREM2, TRAF4, IL19, IL10RA, NCF4, OAS3, CEACAM6, LAIR1, IL18RAP, TNFRSF13C, ISG20, GNAQ, PAX5, CD79A, MIF, CD24, PTGS2, EWSR1, SHC1, IDO1, NOS2, ITGB2, CXCL8, KLRC2, IFNA4, STAT1, TLR4, REPS1, ICOS, B2M, TNFSF11, CLU, OAS2, ADA, LITAF, CFI, CASP8, STAT4, OXER1, PLA2G2E, BTK, IFNL1, CD5, ITLN1, IL6ST, TNFSF14, FCGR2A, IL21R, XBP1, GFI1, GZMB, ATG5, SIGIRR, MAF, IFNGR2, FOS, IL1RN, SMAD3, SRC, ATG12, ITGA5, C1QA, KIR3DL3, GPI, CXCR4, NT5E, IL2, RHOA, TRAF5, TNFRSF13B, TSLP, LAIR2, MYC, MAPK8, IL4, CD1D, IL12RB2, ALOX12, HIF1A, PTGDR2, CD40, SERPING1, MASP2, CD1C, ICOSLG, MAFK, RPS6KA5, BCL10, CCL11, JAK2, CCR7, TIRAP, CD2, ATM, IL22, MAP4K2, CCR4, S100A8, ALOX5, TCF4, NR3C1, FPR2, KLRG2, MAP3K7, CD79B, HRAS, DPP4, CXCL2, RELA, LCK, OAZ1, PTPN6, CD1A, HAVCR2, BID, C8B, IRGC, CD22, PTGIR, CTSG, PTPRC, PSMB7, CD8A, IL1R2, IL17A, TBXA2R, C3AR1, CHIT1, PDCD2, TGFB1, IL26, PML, MAP2K4, CCL26, KLRF1, EIF2AK2, S100A9, MAP3K1, CYSLTR1, FEZ1, OASL, CR1, C1QB, ITGAE, RAC1, CHUK, BCL6, CLEC7A, MR1, CCR10, BATF, HLA-B, IL22RA2, CD6, ITGA2B, CYSLTR2, PTGER4, IRAK4, MAP3K9, RIPK2, PSMB8, PPBP, CRP, GP1BB, CLEC4A, IKBKB, ALOX15, IKZF2, BATF3, IFNL2, CD53, CASP10, EOMES, FOXP3, HLA-DQB1, VCAM1, BTLA, BLNK, FOXJ1, CREB1, LILRA2, CUL9, TNFSF15, CCR8, AREG, HLA-C, CD3D, FN1, IL13RA1, PLAU, NOD2, CD74, TWIST2, MRC1, GNAS, POLR1G, BORCS8, FLT3LG, MAP2K1, BCL2L11, MAPK11, STAT3, MSR1, TNFSF12, XCL1, SIGLEC1, CD164, ICAM2, LILRB3, CLEC5A, GNGT1, AICDA, ITGAM, GUSB, TNFAIP6, CD27, CD99, CFL1, RIGI, CEACAM3, TNFSF18, CCND3, C4A, FKBP5, PSMC2, SELL, CD48, BLK, TFRC, KLRC1, CASP2, CXCL11, HLA-DPB1, CCL24, PTGER3, TAP2, GATA3, CD1B, CD38, TRAF1, DUSP4, C6, MAP4K1, CISH, IFNG, PLAAT4, CSF3R, TOLLIP, PDGFA, FUT5, IL15, CTLA4, CCL5, PSMB9, BST2, SMAD7, VTN, ITGAX, TNFSF8, KEAP1, CD59, CCL21, SIRPA, RAPGEF2, PLAUR, CD46, CXCL12, CASP3, NCAM1, BCL2, TRADD, CSF1, CCR3, CLEC6A, DEFB4A, CEACAM8, SOCS1, CD9, NOTCH2, PIK3C2G, GNB1, PECAM1, MBL2, KLRG1, LAG3, CCL3, FADD, PTPN2, TRAF2, TLR2, CD28, USP9Y, PIGR, NOTCH1, HLA-DRA, PLA2G2A, HSPB2, FCER1A, IL12RB1, SYK, STAT5A, MAFG, NLRP3, ENTPD1, MMP3, IRF5, IFIT3, FCER1G, TLR1, ATF2, PTGER2, LTB4R2, IL4R, CTSC, LIMK1, LGALS3, ICAM1, HMGN1, APOE, CYBB, LTK, CD14, C3, IL2RG, IRF7, TIGIT, MAP3K5, C7, HFE, LTB4R, MAP4K4, CD68, CFH, IRF4, CXCL5, EGR2, F13A1, RAF1, MEF2C, LY96, PPIA, TCF7, CCL22, KIT, TNFRSF18, MAVS, NFATC1, LILRA4, SLAMF1, ATG16L1, IFIH1, CD40LG, C1QBP, TNFRSF1B, ELP1, PYCARD, CR2, STAT6, TLR5, KIR2DL4, CD55, NOD1, IDO2, NUP107, CCL19, C9, ICAM5, AIRE, CXCR1, CXCR6, HSD11B1, CXCR2, CD69, IL16, TRAF6, CSF3, DEFB1, LIF, CARD9, MX1, TLR7, TNFRSF14, PDGFRB, IFI44, CXCL13, HSPB1, IRAK1, TNFRSF4, CLEC4E, TLR6, HSH2D, FCGR2B, KLRD1, IL33, PLA2G4A, CEBPB, CD7, TNFRSF17, SYT17, GZMM, MBP, SLAMF7, DAXX, MUC1, MAPK1, MASP1, IFI35, IL18R1, CX3CL1, KIR3DL1, TAGAP, TGFBR1, IFNA2, MCL1, TRAF3, PRDM1, CD83, MEF2D, TAPBP, AGER, FCGRT, PTAFR, CSF2, RAG1, DOCK9, CCL1, CCR2, TRIM39, CMKLR1, LILRB5, CD96, CFB, IL6R, PRKCA, TNF, TNFRSF8, SDHA, KLRB1, SOCS3, IL9, IL11, MMP9, CD82, CD163, HLA-DPA1, PPP1R12B, IL7R, IFNAR2, IRGM, RUNX1, CMA1, HLA-DQA1, CFD, ATG10, KLRK1, EDNRB, BAX, IFNGR1, C4B, CCR1, CCRL2, KLRC3, TLR3, MAPK14, ICAM4, MYD88, CX3CR1, TNFSF13B, EBI3, CD8B, GZMA, HLA-A, IFNB1, CSF1R, CSF2RB, RRAD, CXCL10, TNFSF4, IKBKG, LTF, PDCD1LG2, TAP1, LILRA1, CD70, THY1, B3GAT1, IL5RA, LILRA6, TNFSF13, CCL17, STAT2, MALT1, MX2, CD86, LILRA3, IL17B, IRAK3, SLC2A1, FAS, SPP1, C8G, ABCB1, PLA2G6, FYN, CRADD, IL7, HMGB2, SELE, IL6, IKZF3, ETS1, CDKN1A, MAFF, BCL2L1, ITLN2, BIRC2, TAL1, C1S, MEF2A, SMAD2, DEFB103A, CCL16, MAPKAPK5, SELPLG, MAP2K6, ARG1, CD80, TYROBP, ELK1, LILRB4, ITGB1, CXCL6, IL33R, PDCD1, FCAR, DDX50, IRF8, C2, FXYD2, UBB, JAK3, CXCL9, STING1, RNASEL, EIF2A, ARG2, PRKCB, NFIL3, LILRB2, CASP1, NFKB1, MS4A1, IL1A, TNFSF10, ABCF1, IL36R, TLR9, PSMB10, TNFRSF9, IFIT2, HPRT1, TGFB2, RORC, TYK2, GZMK, CTSS, IL1R1, CCL2, PSMB5, ITGAL, LEF1, TBX21, LAMP3, ITGA6, IL23R, TUBB, RAG2, NFATC4, VSIR, MPPED1, SMPD3, HAMP, ZBTB16, CD3E, ARHGDIB, RTRAF, PTPN22, GTF3C1, CFP, CD160, KIR3DS1, TGFBI, G6PD, NFKB2, DEFA1, IL2RA, HLA-DMB, TNFAIP3, ATG7, LTBR, CCL13, CXCR3, IFIT1, TARP, PRKCD, ERCC3, XCR1, MAPKAPK2, IFNAR1, PPARG, CD81, BCAP31, IL17RA, ILF3, CXCL3, BCL3, IL18, PSMD7, AHR, JUN, FLT1, CDH5, CAMP, IL1RAP, CCL4, THBS1, KCNJ2, IGF2R, DDIT3, FASLG, IKBKE, IKZF1, IL10RB, LILRA5, ITGA4, KNG1, IL20, KLRF2, NOX1, C8A
Column: mbio.01517-21-sd001.xlsx-EARLY_RATIO_SURV_CSV-Probe_Name; mbio.01517-21-sd001.xlsx-MID_RATIO_SURV_csv-Probe_Name; mbio.01517-21-sd001.xlsx-LATE_RATIO_SURV_csv-Probe_Name

Paper: PMC8406165
